Gene lists read by software from the paper's tables and supplementary files (Rummagene). Names were converted to human gene symbols, whatever the organism studied; row order is not kept.

Genes (2462): LASP1, NPLOC4, CEBPZOS, LYPLA2, YES1, PTPN1, KHDC4, ASB6, WDR48, NIPBL, NECTIN2, TMSB10, CCT7, TMEM14B, RPL36, FAM171A1, TUBA1C, NR2F6, GLRX3, CISD2, KHDRBS1, SUV39H2, DPM1, XPO4, PITPNA, POLR2J, UPF2, DDHD2, POR, TONSL, KBTBD6, HS2ST1, EXOC8, C12orf75, SUN2, EIF3E, KCTD9, NDUFA9, PTPRG, DENND6A, DNAJC10, ARHGAP35, H2AZ1, RABGGTB, SART3, MPHOSPH8, LUZP1, EMG1, NME1, FKBP1A, SAFB2, PTOV1, SBF1, RRP7A, TMED5, TRAK1, HDGF, RPA2, CYCS, MRPS25, LUC7L3, AIMP1, MGAT2, HSPA9, SIRT1, RPS26, ANXA11, PAM, GINS4, U2AF1, SGSM3, UTP6, SF3A3, SERINC1, CUTA, CCNE1, UBAC1, PEBP1, CASK, SKIC2, NUP214, RGPD6, TRMT112, CLU, CD2AP, RAB5C, BRK1, TOMM22, NOC2L, STT3A, ACVR2B, PCGF5, SMIM15, MRM2, CCDC50, VPS72, MIDN, CHD1, TM9SF4, PSMD9, ZNF503, ELOF1, RDH11, FBXL3, SHMT2, GCLC, EMC7, DYM, HYOU1, RPS24, ANKH, ATP5MF, TMED9, UHMK1, RAB3GAP2, OXSR1, RUVBL2, EIF4G1, CDCA2, APP, TUSC3, KIF2A, ETFB, ECT2, COASY, SUZ12, MYC, DBNL, HDAC1, SUV39H1, POLR1C, PAPSS1, TLCD3A, TBCB, TSPAN13, GPS2, PES1, KLHL42, NAA20, MRPL51, AKT1S1, CDC40, GTF2H2, TAF3, ERCC3, SLC35B4, PEX26, SLC39A14, JAGN1, EIF3L, AIF1L, LRPAP1, LGR5, ARL8B, SDHB, HELLS, NDUFB8, DVL3, NFIC, GOLGA8A, ANXA5, PCBP2, TOP2A, ECE1, DLG5, SCD, GBA2, MRPL27, ACTB, MZT1, TENM3, PPP1CC, P4HB, GLA, TPM1, SCAMP3, MLX, MYO19, KRR1, ECD, FXR1, ARL16, MSTO1, NUP88, RGS16, GALNT1, HADHB, HES4, PUS7L, DLGAP5, CTSB, TRAPPC8, MLF2, GHITM, VPS29, ULK1, ATP2A2, HNRNPF, CDC25A, SMN2, POLRMT, POU2F1, ADD3, IFRD2, RHPN2, AHCYL1, RABL6, MRPS2, DGCR2, DMWD, NDST1, ERGIC3, DAP, CNBP, POLR3A, TUBA1B, PIN4, MYDGF, NPM1, SMCHD1, PIN1, HARS1, EXOC7, ZNF282, TKT, ESF1, CPSF4, APLP2, RPA1, BZW1, RPL21, EIF4E2, KRT18, ALDH3A2, MRPL32, SLMAP, LRIG1, CTBP2, NHERF1, CEP250, RWDD1, SURF6, DIAPH3, CDT1, SLC35E1, ARHGEF18, LIPA, GPX1, PREB, EIF3K, IPO9, GNL3, KRT19, WASHC2A, SLC39A6, NEU1, YWHAB, MKRN2, TMA7, KLHDC10, RAB31, TARS2, HOXA13, DYRK2, DDX47, SNRNP70, WDR26, NDUFA1, IL6ST, NDRG1, HNRNPAB, CNPY2, MFSD12, UBE2V2, SMIM26, ETF1, ZFX, DOCK4, SLC16A1, SMIM10L1, SREK1, PRKCI, RRP36, NDUFA12, STAT3, PHB2, BUB3, RPS11, HP1BP3, RASL10B, STRN, PRKAA1, FN1, REEP2, TTC1, NOLC1, EPHA7, SDF4, MRFAP1L1, AKAP13, TMTC3, SLC30A1, CCNY, TIAL1, GATAD2A, WNT5A, EIF2B1, SUPT4H1, FTL, EEF1A1, ILRUN, CDC34, BRD9, MEA1, SIPA1L3, GOLGA7, PSMA3, TRIP6, SAR1B, RRM2, DROSHA, MIEN1, PTTG1IP, DDX3X, KANK2, ZCCHC12, CENPX, APH1A, SLC1A3, TUBB4B, HDAC3, CCNB1, NGRN, GAS1, CDCA8, CABLES1, HNRNPA0, PHF20, KIF20B, MTREX, MYL6, ID3, APEH, ZNF507, PDCD4, NDUFV2, DVL2, DCAF16, RPN2, TIMM13, DVL1, PTPRF, TFRC, PFDN2, IP6K1, LRP3, MAVS, P3H4, BRF1, PPAN, RPLP0, IER5, AAGAB, NDUFB2, HSPBP1, HMGB1, OGDH, MRPL4, DNMT1, TWF1, ANAPC11, ATP5ME, RTL6, YWHAG, GJC1, ATP6V1F, KDM5C, GRAMD1A, TERF1, MRPL55, LARP4, CALU, UCHL1, NUP188, RPS27, DUSP3, SH3GLB2, WASHC2C, MRM3, ZNF740, SSBP1, KIFBP, CWC15, BRAT1, NCR3LG1, GATAD2B, NCDN, COX6A1, TIMM8B, ALG11, THOP1, MIEF1, LDHB, ATP6V1A, SHLD2, UFM1, LEPROTL1, ANXA7, DGCR8, DUS3L, CREG1, RAB13, SHTN1, CTSA, RNF5, CNP, SLC39A3, TSR1, NARS1, EXOC3, CSNK1G3, DHX33, DNAJC9, MRPS12, AMH, HNRNPH2, ANAPC7, UCK1, KPNA4, CD47, STAU1, SKP1, NCAPG, NABP2, MBD2, PKP2, RBM17, TMEM50A, ARHGEF12, SDHA, TXNDC17, DNAJC11, TRAPPC1, UBA2, MICAL3, CMPK1, SRSF11, HTT, PRDX2, EXOSC10, HAT1, BOP1, CLTA, PIK3R2, ARHGDIA, EDC4, PLD3, KIAA1143, RBM12, PSMD6, TWNK, TBL3, RNF11, MRPL38, GPI, NRARP, TM9SF2, ELAC2, RPL28, PHF5A, FBL, HIGD2A, CDCA3, TMEM183A, CHUK, QRICH1, HAUS5, GOLM1, EMC3, OPA1, HACD3, NOP58, TMEM38B, SRPRA, GGNBP2, CSNK2A1, MET, NBEAL2, ITPA, HSPA5, TK1, NTN1, ZNF639, SMPD4, NDUFS2, ZSWIM8, CHERP, ATP5IF1, LAMP1, DHX29, TRMT1, VPS4B, SCAND1, MORC2, AKR7A2, SUMO1, HMGB2, MAP2K2, NBPF1, ERCC2, TMEM259, ANXA2, NOL8, RPL18A, SLTM, CNOT6, VDAC2, GNL3L, MED24, AKT2, RCC1L, CALM1, NAPA, KMT5A, BAHD1, LCP1, PSMC2, EIF4A2, HMGCR, POMP, PSMD12, TUBGCP6, EEF1B2, PARP6, NCAPG2, ZNF544, FLNB, ZNF24, MOAP1, NT5DC2, PAWR, CTDSP1, USP16, ATP5PO, RPP14, ADGRE5, ARL6IP4, UBE2L3, DPP9, AURKAIP1, AGPAT1, ATP6V0A1, ATXN7L3, RACK1, ZWILCH, DDRGK1, USP5, KIAA1671, DPH2, TBCA, RPLP2, MICU1, RNASEH2C, ATP5MJ, SLF2, PPP2R1A, ADSL, SRRM1, IKBIP, DMXL1, HSP90B1, UQCR10, EIF3D, CHID1, SLC38A10, ACAA2, RNF220, ACADVL, NUDT5, GOLPH3, KLHL15, STK4, QSOX1, GLG1, RPS29, STK25, CCN1, SLC1A5, CCAR1, COLEC12, DDX5, NASP, MTF2, MCM8, NACC1, CNOT2, USF2, TBCD, NCBP2, DOT1L, TXNDC12, NXF1, FAM3C, ARPC5L, UBTF, DNAJC2, ECHDC1, KIAA1191, MPHOSPH9, ENO2, MIF, STMP1, TACC3, RPS25, CDC42SE1, BCL7A, PDCD6, COPS3, SUGT1, POP4, MCM10, PDCD6IP, TWSG1, SAPCD2, ANP32B, SLC4A2, LRRC59, SPIRE1, CHMP4B, BRIX1, ZNF274, HLA-C, CAMK1, PAXBP1, UBE2A, CHPF2, GTF3C3, ZMYND11, AP2A1, PPP1R12C, RNMT, PARG, CDC37, VIM, RNF14, PITPNB, PSMD4, SAMD11, UBXN6, EIF6, GLRX5, AP1S1, ASAH1, MAU2, RPL30, TNFRSF10B, NISCH, PIH1D1, AP1M1, DMKN, SNRPD1, CDC25B, GPBP1, FAM219B, DDA1, ACVR1B, ELOC, SLIT2, CLN6, HIRA, DUS1L, ERLIN1, ZNF281, NUTF2, DLST, C12orf57, WBP11, DSG2, MRPL41, SSB, RIC8A, SORBS3, ERGIC2, TOR1A, WDR11, CHLSN, LAMB2, MGAT1, RPS9, KPNA2, DTYMK, CHD1L, PDHB, SYMPK, NUP93, IRF2BP1, THOC1, ERVK3-1, MTMR2, DDX21, NT5C3B, AKAP8L, VPS53, RUSC1, ELP3, UBAC2, BCCIP, SCARB2, RECQL, HSPA8, LSM7, RPL8, RPS18, YTHDC2, TMEM115, MAN1B1, KDELR1, USP48, WDR41, DYNC1H1, METTL16, METTL2A, HNRNPA1, GYS1, EID1, LARP7, RABEP1, WIPI2, EXO1, GIPC1, CCNL2, GLB1, RAD54L2, SNX5, TSLIG3B, PSMB4, EIF5B, ADPGK, BCAT1, DDX39A, SCO1, NUP85, PRPF8, ZNF875, PFDN6, KMT2D, DDX11, RNF167, ELP6, HDLBP, ATP5F1D, VPS33A, SAMHD1, PDAP1, PTMA, KIF1C, TECR, DDX1, KDM5A, STIL, ELP5, BCAT2, EDF1, GSTO1, NDC80, CAP1, MINK1, CPE, SLC38A1, STT3B, ZBTB35, CHAF1A, MAP7D1, CISD1, COX6B1, HMGN3, FAM20B, COX7C, RPS19BP1, BCL2L12, JUP, CDC6, SLC30A5, GMFB, GMPPB, CNN2, TRIR, TPT1, IWS1, BTBD6, CDC123, SFSWAP, SEC13, DNAJC7, ELP2, POFUT1, NPM3, ELP1, KXD1, FAM53B, AP3M1, RPS7, PDE12, SREBF1, DCAF7, SPG21, MANEAL, NXN, CBFB, NCAPD2, UBE2M, SLC25A13, MCFD2, FAM111B, MYCBP, NEMP1, SLC6A15, PCDH7, FASTKD5, ACP1, ATP6V1G1, YAP1, TIMM10, ATF4, MYH9, GLT8D1, POP7, CTNNBL1, HMGA1, IVD, CD164, TFIP11, CHMP2B, NDUFA2, CCDC88A, EIF4A1, CHMP2A, ARHGAP5, ID1, NDRG3, RPL36AL, RPL26, LPCAT3, SRF, AGO1, PIGM, SCAMP1, MRPL37, ABHD12, SMARCA4, EIF2B5, FOXJ3, ZNF622, SUPT6H, ITGB1BP1, MLH1, MYO10, TIPARP, SACM1L, URM1, TMEM106C, SREK1IP1, ARHGAP11A, LRWD1, RPAIN, ZPR1, UNC45A, RPL24, RAN, SEC24C, PSAP, AZIN1, WDR45B, GGCT, SHISA5, ATP5MG, URI1, MBD6, CPNE1, RPS6, MYL12B, HACL1, RANGAP1, SF3A1, LIG1, PDE4DIP, STK24, UFD1, DDT, GRN, ARL1, HNRNPDL, RPL34, REEP4, LIFR, CEP55, SKI, MLLT1, SPCS3, SGTA, DONSON, RAB5IF, MYL12A, PTPA, SNRPE, JUN, TTL, MRPL30, PSMB7, GOT1, DPY19L1, YIPF3, NOP2, FEN1, PAK2, TXNL1, PKM, NOP56, TPX2, SAP30BP, CLCN3, UBAP2, ATAD1, SAMM50, GTF2F2, UQCC1, CLPTM1, VAPA, TNPO1, NFRKB, MLXIP, PDRG1, WDR82, TRMU, SMC3, ZWINT, ARPC3, ANTXR1, TROAP, FAT1, RPS5, RBM22, ELOA, ZDHHC2, TRPM7, MCRIP1, COPRS, SKA2, BRD8, PPP5C, INA, IMPDH2, CDK5RAP3, LONP1, LARS2, EXOSC8, DPY19L3, RPL13, IGF2BP2, MFAP1, NDUFA11, NUDC, CCDC14, ARL5A, CDS2, SCAP, ZNF703, SSR1, VMP1, HLA-E, LEMD3, MAGEF1, MRPL22, PEX5, MAP1B, RHOB, MRPL14, FMC1-LUC7L2, THOC5, OS9, GARRE1, DIP2B, SERF2, ECHS1, PFN1, PRMT1, YKT6, MAPRE1, EBP, TMUB1, SENP2, COCH, RYBP, RBBP5, SETD6, RNF114, DAG1, AAMP, PPIL2, UQCRC1, PTP4A2, RPLP1, KRTCAP2, PPM1F, MAF1, SZRD1, MAEA, NSF, PHACTR4, YY1, FZR1, SEC62, WDR6, TMBIM6, UIMC1, LTA4H, TRAF4, MRPL12, RPS17, CNOT7, NUCB1, SERF1B, CSNK1D, LRFN1, ABCF2-H2BK1, WDR70, OSTM1, MAP2K4, LIMA1, REXO4, NKRF, NDUFB5, PAIP1, SKP2, CNOT8, PRKAA2, UAP1, YWHAE, EMC1, NEDD4L, PCNA, RPL31, PFDN1, FNDC3A, MYBBP1A, DDX27, TAF15, ZCCHC17, SLC35F5, SEH1L, POLR2F, ANKRD52, BMS1, GNAI1, UBA52, GTF2H2C, WDR83OS, ACTN4, SMARCC2, DDX49, DFFA, MRPL45, ABCF2, VCP, POLR2B, THOC3, TCF3, ANAPC16, DNAJB11, POLR2G, YIPF2, MAPK6, NDUFAF8, SF3B3, RPL3, SNRPD3, ERBB2, MOGS, GGA1, GTSE1, DUT, PPA1, PSMA2, BUD31, ATP1A1, NUDT15, GBF1, RBMS1, STK35, NUP50, ZNF121, RPL11, SYF2, GNB4, TPGS2, SLC39A9, UPF3A, BRMS1, SELENOS, NELL2, SUMO3, ANP32E, LDB1, SMC2, GAPDH, DDX41, ARF6, BLCAP, BTAF1, MTIF2, ZBTB21, PBX2, LRRC40, RPL38, HMGXB3, POLR2I, ARGLU1, BMI1, NUDT3, ATP5PF, NLE1, TES, UBE2B, CPD, MKNK2, LAMTOR5, KIAA2013, RPL35A, WWC2, RTCB, SLIRP, BLM, NSA2, ACTG1, MPDU1, DDX52, FLAD1, MTMR12, GPN3, EFCAB14, FBXW5, PPP4R1, NCBP3, ERBIN, PPM1G, PSMD3, WAC, CENPB, CXXC1, CDC20, HEXB, KIF20A, SMARCAD1, RPS19, WDR18, ITPR3, HOXA9, RBM6, UBL5, ATP6V0B, TFAM, ATP2B1, PCID2, FNTA, GNG10, TNFRSF10D, USP14, MAK16, GLUD1, CWF19L1, HSP90AB1, ZNF787, EIF2S1, RND3, CDKN2A, CLASP2, CITED2, AUP1, FOXC1, RAD51AP1, EDEM3, ARIH2, JTB, GOLGA4, RMND5B, SRP19, MAN1A2, GOLGA3, BUD23, TRMT61A, ATRN, PTPN14, ANAPC5, WAPL, NPC1, AMOTL1, LAPTM4B, PSMB3, CIZ1, ERO1A, EPB41L3, ANAPC2, CEP78, TP53BP1, HERC2, MAP1LC3B, NCSTN, NOP53, BYSL, ENTR1, SCAF11, ENTPD6, MRFAP1, PABPC4, EGLN2, MRPS7, COIL, UBE2V1, NELFB, GADD45B, PURB, SH3GL1, APPL1, SLC2A1, B4GALNT3, ACTL6A, CACTIN, TMX3, CNDP2, TOR1AIP1, PPP6R1, MIA3, ABCF3, SPAG5, RPL7, SNRPC, PCYT1A, LMAN1, HLTF, UBXN7, TMEM147, PSMG1, EMC4, ABHD17A, ARLN, PRPF38A, HIGD1A, HNRNPA2B1, SUMO2, ABT1, PRKAG1, GPX4, PRELID1, IER3IP1, MCM7, SSR3, TIMCC, FXR2, PUSL1, CDC45, AHCY, ZNF134, CDK4, UBE3C, YBX3, DDX55, PSENEN, PITX1, INTS1, DDOST, NARF, CAST, RPS10, KARS1, TAF7, PNISR, TIMELESS, CHP1, SF3B6, PAK4, MARCKSL1, SF3B5, ZNF302, ANKHD1-EIF4EBP3, ZKSCAN1, NUP107, ATG9A, CLK2, DIS3, EMC10, ATF6, NFKBIB, SV2A, MAPKAPK5, LIN28B, FANCA, CCT5, LYRM7, TAP2, RPL15, SHKBP1, RAP1A, RPL23, PNPT1, CCDC43, ZC3H4, SORD, ABCD3, ATAD3A, CLSTN1, KDSR, NIP7, DPH1, PSME3, GLOD4, MTARC1, AGGF1, CCDC47, TRIP13, RPL36A, CSNK1E, PRDX3, NCOA4, CDCA5, CYTH2, AGBL5, TMED4, HSD17B10, NDUFAF3, EFNB1, BCL2L11, ZBTB7A, OSBPL8, RCC2, SNRPB, SCARB1, LZTR1, NOM1, VCL, SARNP, PCLAF, POMT1, DMAP1, COX6C, CCDC6, SPEN, MKI67, GPATCH4, NOP16, POLR2D, DLG1, PARD3, ZCCHC3, HGS, PITHD1, ATF6B, FAF1, DNAJA1, COLGALT1, EFNB2, RRP1, DENR, PTGFRN, GTPBP6, FOXM1, HIF1AN, ATP5PD, TARS1, PRR11, NR2F1, TXNL4A, UBXN1, SMAD4, NFE2L1, GALNT7, PLBD2, KIF11, RNF34, SEC22B, UFC1, SLC25A3, MED15, MAP4, TPRN, UBE2C, CENPU, ANKFY1, RER1, PPP4R2, MYO1C, SNRNP200, QARS1, PNRC2, TIMM23, CCAR2, ARL6IP5, KCTD12, TMPO, ZMAT2, FAM174C, TFAP2A, KRT8, C5orf24, CTSD, MCM5, DAPK3, GNPTAB, NACA, SLC39A7, NTMT1, TMEM201, FCF1, SSX2IP, DYNLL2, DAPK1, RCC1, IPO7, COX15, CPSF6, AP2M1, RACGAP1, SMNDC1, FARSA, SMG8, TM7SF3, SELENOH, SPG7, SLC25A39, EWSR1, CD46, DRG2, S100A10, CCN2, HSPA1B, ERGIC1, SLC35B1, MARCHF5, PMF1, TUSC2, UNC5B, DIMT1, IKBKB, COMMD4, MANF, HADHA, FASTK, SEC23IP, DYNLRB1, SLC19A1, ADCY6, OAT, PRPF31, NSFL1C, WDR62, COA7, TRPC4AP, CASP3, PARL, RNF168, TTF1, RRP9, RPS27A, EVL, BABAM1, RPL29, CC2D1A, ADM, MED25, TSEN34, SMC1A, WASHC4, RPS8, ACSL3, DHFR, KIFC1, EDRF1, FTSJ3, CSRP2, KRI1, DMPK, IDH3B, KIF21A, DDX23, PPP2CB, MDM2, MAP3K3, SLC37A3, ADAM9, SMAD2, SC5D, PRPF3, NHP2, CAV1, IMPDH1, H3-3B, ZZEF1, HEXIM1, PCBP1, SOX4, CCDC124, NRDE2, RPRD1A, NCAPH2, DDX24, PCBD1, C5orf15, POLR2C, TOMM7, PRDM4, KMT2B, VAMP3, ZC3H18, MEGF8, MRPS26, CBLL1, HNRNPA1L3, IMMT, HES1, GET3, TRUB1, GTF2F1, ORAI2, MFN2, HLA-B, BAX, ATP11B, IER2, PTGES3, PBK, PEPD, OAZ2, GNL1, SMG7, TTC3, RAB3IP, TRIB1, PPP1R15A, GADD45GIP1, ITCH, ANKS1A, HSPA4, PRKCSH, RNF123, DMAC2, NVL, RBM15B, PSMD2, SNX1, MAN2A2, MCCC2, ARFGEF2, CUX1, RPL13A, UNG, DPP8, DSN1, LMAN2, MAN2A1, FANCD2, ZFP36L2, POLR2E, SMARCC1, CAPZB, RPS12, GOT2, ID2, NAA38, LAMA1, GNA11, MCL1, PBRM1, PSMB2, NDUFS1, SAMD4B, PPIF, BUB1, RPL23A, SELENOT, TRIM8, MYBL2, NEURL4, FBXO45, NEK4, PVR, HOOK3, C19orf53, FBRSL1, VPS25, PDCD11, XTBD1, LAMB1, ANKRD11, ENTREP3, RHEB, ZNF146, UBALD2, CMBL, KAT6B, EEF2, U2SURP, NR2F2, ZACN, RPL4, BAG1, HLA-A, PTCD3, TXN2, WRAP73, PPP1R14B, RBM42, PDCD5, CHML, IMP3, RPL17, MACROH2A1, DDX56, SLC25A11, BCAS2, MRTO4, UQCR11, ARRB2, ATG4B, CKB, BTF3, UBLCP1, BRPF1, IK, SMN1, CRK, NRP1, VAT1, SRSF2, SMAD7, ATP6V1B2, DNTTIP2, RNF138, PDCD2L, SRSF10, USP13, NKTR, CLASRP, AKAP8, MARCHF6, LAS1L, LETM1, PAFAH1B1, SPTLC2, ASXL1, GPR107, SLC25A4, AP3B1, ZNF316, SGPL1, EDIL3, SMOC1, KIF23, EIF4A3, NMT1, SCRIB, TIMM50, ADNP2, TPM4, BIRC5, SNX2, HSPH1, PPHLN1, HSBP1, TMEM185B, BLTP2, IGF2R, EIF4B, RALY, TCF4, COPZ1, TCP1, CCT6A, NOC3L, PAF1, RAB5B, NOP14, AP2S1, TUBGCP4, CAPNS1, PFAS, DCTD, PSMC5, GXYLT1, SKIC3, MCMBP, OGA, PMPCB, UTP11, NIPAL3, ROMO1, TRIM41, EZH2, PSMF1, TOMM34, CDH2, DNAAF5, SARAF, ANKRD27, GTPBP2, ATP6V1E1, PPP2R2A, FAM13B, CEP89, CTNNB1, ZIC2, RPL10A, SSU72, E2F1, MACROH2A2, CCNL1, PTPRA, CHD3, ECH1, UBE2S, ATP5F1A, RPSA, KDM4A, CLPTM1L, RPL9, MRPS5, PGM3, PHB1, TYW3, PCNT, EIF4EBP2, MRPS27, BAZ2A, OTUD5, CHMP5, B3GALT6, RBBP9, SEC61A1, PA2G4, PTPN23, XRCC3, BPTF, SAR1A, CALM3, ARF3, LRP6, SNRPA, TMEM230, NDUFS5, NUP155, UTP3, TOP3B, PLEKHB2, CIT, SUPT5H, MOCS2, HEXA, UBE2J2, TRAPPC3, HK1, SHOC2, RPS6KB2, MRPL20, SYNJ2BP, HBS1L, DUSP1, MYH14, CYBA, MRPS21, TOMM5, SDHC, RANBP3, RFWD3, RHOBTB3, GNPDA1, LNPEP, JUNB, LRRC14, PDXP, EXOSC9, GPAT4, B2M, STMN1, TUBB6, PPP3R1, FKBP3, HACL2, POLR3K, VOPP1, PCNP, CLPP, INTS10, ARPC4, COG2, MTX1, CDC23, AARS2, SULF2, RPL6, SEC11C, GNS, ZNF444, DAZAP1, CD320, PFKM, TAF9, ORMDL3, RPS15, MKRN1, BCS1L, SPPL3, CEBPZ, RPS28, AKAP9, MRPS35, CSE1L, RPL14, CANT1, KIF2C, ATP5F1B, TPI1, RPS16, SMG6, CLSPN, CMTR1, CPSF1, ATAD3B, RTF1, PELP1, GRK6, ACTR1A, RMDN3, HM13, RPTOR, MANBAL, DYNC1LI1, GADD45A, HOXA5, IP6K2, SQSTM1, CCDC137, RNASEK, IQGAP2, SCAF1, SNX12, CDKN1B, TTLL12, DDX51, RELCH, SLC25A36, REEP5, ABCC5, RPS23, ALG3, BRD4, CCDC97, MYO9B, RALBP1, PFDN5, JPT1, POGZ, TBC1D13, FKBP8, MICOS10, PCYOX1, SRRT, TOP3A, PDZD8, RFC4, GPS1, CLUH, RPS14, ZNF37A, AP2B1, NAP1L1, PSMC6, FIS1, MRPS24, GRB2, GNG5, BAZ1B, SFT2D2, ERP29, TACO1, RPL41, DLC1, METTL2B, SLC25A17, ODC1, RBM39, MFN1, STRAP, DHX34, FYTTD1, PRKRIP1, TOR3A, PWP1, SUN1, M6PR, PKP4, MAPKAPK3, COPS7A, CRELD2, U2AF2, FAM32A, FAM53C, TRABD, TDP1, IRS4, SOD2, DNAJC8, TXN, MYH10, RPS4X, SDHD, TMEM184B, GINS2, NME1-NME2, COX11, CCZ1, SUPV3L1, UBE2G1, POLD1, TOP1, RPL27A, TRIM37, ZDHHC3, TSLIG3A, MAP2K7, GATC, NMD3, RRBP1, RPL19, KLHL21, GRHPR, CHMP1A, DHX30, MBD1, STAT1, VDAC3, CDK5RAP1, PLAGL2, DDX50, PEG10, MED1, DAP3, NME2, GOLIM4, ABCF1, PDIA3, SEC11A, RPL22, SRPRB, HYPK, NOSIP, QSOX2, MRPS30, PLEKHJ1, ESPL1, CS, GRWD1, CFAP298, REPIN1, SPINT2, MAT2A, H1-0, SMC4, CUL1, EPCAM, SDAD1, SNF8, GRIPAP1, CEP192, TMEM214, AGAP3, SLC7A6, NCAPH, HOXA10, PDCD2, RNF4, RARS2, NPTN, PWP2, EIF3I, MLLT6, ZNF331, BLOC1S6, ARPC1A, C1QBP, CKMT1A, GAR1, SORT1, APMAP, POLR2H, BTBD3, SPOUT1, PNN, SRSF5, KCTD15, ANKHD1, MAP1S, SGSM2, NSRP1, PPRC1, KAT6A, GCLM, RBBP8, PTEN, PHF23, STRN4, RERE, UBE2O, CTDNEP1, ZIC5, RPL39, KPNA6, HRAS, UGGT1, SLK, LRRC8A, CDKN2C, WDTC1, CDK11B, OTULIN, WDR12, CHCHD1, TUG1, DHX38, PRR12, RPL32, DNAJB12, VPS26A, MTRR, IDE, SLC5A6, CYB5R4, UBR4, CALD1, SRP14, SNX27, TACC1, UPF3B, RBM5, DNAJC21, CNOT10, RNASEH1, SS18, MIER1, TSHZ1, NUP62, LMNB1, EEF1D, RPSA2, NSMF, TIMM22, ISG20L2, SLC35A4, MPHOSPH10, THOC7, NCOA6, ATP9A, HSPA14, BLMH, REXO1, LSR, WDR46, GTPBP4, MED29, SAMD1, TEX261, ENSA, CSTF3, RPL7A, NNT, TCTN3, NDUFS7, PPTC7, PPIH, NDUFB7, ATF5, MRPL42, GUSB, PLEKHM2, CHD2, ZSCAN18, TMEM181, C9orf78, LSG1, SAP18, FBN2, ZMYND8, ADK, HOMER1, DRG1, TOR1AIP2, ITGB1, ABLIM1, USP39, UQCRQ, ME2, GFM2, RAI14, TNPO2, ARF4, SLC27A4, KCTD10, CHMP1B, DSC3, CDK16, UBE2G2, AAR2, IGF2BP1, GSS, POM121, TNKS2, ESYT1, EIF3B, EIF5, TMED7, ATN1, PAPOLA, BAP1, ZMPSTE24, SENP3, EMB, TRMT6, MED22, SLC35H1, UBE2E1, BUB1B, ELOVL5, RIMOC1, EIF3A, RAD54L, TUBGCP2, PPIP5K2, ADIPOR2, BECN1, EFNA5, COX5B, GCN1, PSMC4, EXT1, C8orf33, TMX2, CSTF2T, MRPL18, HMGA2, BDP1, PCGF6, MRPL43, PHAX, DIABLO, NT5C2, PRNP, PPP3CB, RPL18, SOX12, MDH1, GFM1, XRCC5, TOP2B, TMEM203, CCT8, XPNPEP1, RFX5, GTF3C5, CD63, C5orf22, KDM5B, RAP1B, PANK2, LAMTOR4, ZNHIT1, DYNC2I2, ADISSP, YEATS2, MAPRE2, GNG12, LPCAT1, CDKN2B, NCAM1, HOXD13, ARF5, PRKAR2A, BMAL2, ANLN, CHMP7, TRA2B, OCLN, LUC7L2, CNIH1, MAN2B1, EID2, L3MBTL2, RAD1, HSPD1, CAVIN1, TAF11, GEMIN4, HSP90AA1, EBNA1BP2, MSH2, MRPL47, USP28, ICMT, B4GALT5, MBNL1, AKAP12, UQCRFS1, CCT2, COPE, SUB1, YIPF5, UTP20, MTRF1L, AGPS, TBL1XR1, RPL5, HDGFL2, FZD3, NIPA2, ACAP3, RPL17-C18orf32, CMTM6, TYMS, PODXL2, COX4I1, EPN1, SETD2, BSG, NDUFB11, BSDC1, RHOA, STOML2, NFX1, ATP5MC2, PMPCA, DCAF1, RPS3A, ITGAV, EPHB4, SNRPF, BPNT2, PTDSS1, CD59, CENPH, MED12, ZMYND19, IQGAP3, PPIB, CTPS1, TNRC18, SELENOW, ALYREF, ECSIT, ILF3, PTTG1, ENO1, MRPL2, LTV1, CERS2, AKR1A1, PSMD14, PIEZO1, TXLNA, TAF1D, RAB35, NR3C1, LSM14A, TMF1, CENPF, MESD, NR1D2, EXOSC6, GABPA, RNASEH2A, FOSB, GNAI2, CMSS1, RPL35, SLC25A38, CDC50A, ATP13A3, RPL37, NDUFB1, DCP2, DAZAP2, COPS6, PMAIP1, DCTN2, MYL6B, LLPH, FECH, EIF2AK2, SMG5, RPS20, WIPF2, KMT2E, CAMTA1, INTS13, UXT, SNAPC4, GNPNAT1, CCDC85B, ATAD2, ZBTB2, MEPCE, ATP13A1, PRKD3, LMTK2, IMP4, PTK7, SRXN1, RIOK3, DHX16, DYNC1LI2, PURA, RAB11FIP1, EIF3G, ATP5MK, AKR1B1, AURKB, R3HCC1, UNK, MIB1, PRPF38B, EXOSC5, JMJD6, TMEM167A, TEX10, POM121C, LENG8, PPT1, PSMB6, TMEM245, PTGR3, CUEDC2, MTG1, SLU7, BAK1, GATA6, VCAN, ATF7IP, PARK7, KIF3B, SNRPD2, SON, METAP2, MCM4, VPS36, EIF2S2, CALR, RBM3, RARS1, SRM, TNIK, CLTB, COX7A2L, OXCT1, RPAP3, RNF145, SSNA1, USP19, SAE1, TRMT2A, PAXX, PIGT, PRPF40A, CNOT3, ATG13, NUCLEOLIN, CHD4, PLOD1, TRIAP1, RBM25, SET, UROD, H2AX, PTPN11, AFG3L2, CKMT1B, GABARAPL2, AHSA1, CIAO1, RECQL4, MFGE8, PPP1R2, GAK, CKS1B, PPIE, NDC1, GABARAP, CCDC25, DDX46, CDK1, EDC3, TRIM28, SEM1, TXNRD1, PSMD1, PLOD2, DCTN1, UQCRB, LRRC45, MBD3, KTN1, UBP1, ZFYVE16, KLHDC3, NDUFA10, GTF3C4, FAABTP, ADNP, CBX6, CCNT1, EIF2AK4, IPO11, RBM8A, CSNK2A2, TOMM40, CUL2, NCLN, UBB, GIGYF1, CCNA2, EIF5A, ST13, PIK3C3, LPP, DBN1, ROCK1, NKIRAS2, RBM33, MTCH1, KANSL2, EIF2B3, TSFM, YBX1, PPP1R9B, INTS11, ADGRL1, SLC25A6, GATD1, MCRS1, SNRNP25, RPL37A, CRTAP, SPCS1, TNPO3, POLR1G, PRDX1, PET100, AATF, ADAMTS1, ZNF655, ATP6V1C1, MRPS16, PHIP, CACUL1, UBA3, AASS, EXTL3, CCNC
Column: mmc13.xlsx-Table_S12-DEGs_untreated_cells-Unnamed_0
Caption: < 0.05; Figure 5A, left. Of these, 1303 were upregulated, whereas 1192 were downregulated (**Table S12**)  Table S12. Differentially expressed genes (DEGs) upon N expression in untreated HEK293 cells (No NaAsO2 treatment), related to Figure 5

Paper: PMC8642831 (part 2 of 8)
